Paper: PMC5554097
Source: Rummagene, which extracts columns of genes from supplementary tables. Genes are given as human symbols even where the study used another organism, and not in the table's order.

Column: v1.xml-Table_1-Gene
Genes (15): AGT, AGTR1, CYP11B2, CYP4A11, CYP4F12, CYP4F2, EMP2, F2R, F2RL1, GAS6, OR51E2, PCSK5, PDGFB, PTPRO, SERPINF2
